Paper: PMC10775613
Source: Rummagene, which extracts columns of genes from supplementary tables. Genes are given as human symbols even where the study used another organism, and not in the table's order.

Column: 12938_2023_Article_1188.nxml--Layer
Caption: a ReLU activation function. The parameters of each network layer are listed in Table **4**  Parameters of fully convolutional networkInC1C2C3C4C5C6Out
Genes (5): C5, C2, C3, C6, C4A
